Paper: PMC6904435
Source: Rummagene, which extracts columns of genes from supplementary tables. Genes are given as human symbols even where the study used another organism, and not in the table's order.

Column: v1.xml-Table_2-Gene_symbol
Genes (8): HOXA11, GRK6, SRRM4, BNC2, DNM3, TBXAS1, HAND2, CHL1
